Paper: PMC8766344
Gene lists read by software from the paper's tables and supplementary files (Rummagene). Names were converted to human gene symbols, whatever the organism studied; row order is not kept.

Column: Table1.docx-0-Unnamed_0
Caption: Click here for additional data file
Genes (5): EREG GPC3 IL7R LAMP3 NMUR1

Column: DataSheet1.CSV--id
Caption: Click here for additional data file
Genes (200): ABCA1 ABI1 ACVR1B ACVR2A ADGRE1 ADM ADORA2B ADRM1 AHR APLNR AQP9 ATP2A2 ATP2B1 ATP2C1 AXL BDKRB1 BEST1 BST2 BTG2 C3AR1 C5AR1 CALCRL CCL17 CCL2 CCL20 CCL22 CCL24 CCL5 CCL7 CCR7 CCRL2 CD14 CD40 CD48 CD55 CD69 CD70 CD82 CDKN1A CHST2 CLEC5A CMKLR1 CSF1 CSF3 CSF3R CX3CL1 CXCL10 CXCL11 CXCL6 CXCL8 CXCL9 CXCR6 CYBB DCBLD2 EBI3 EDN1 EIF2AK2 EMP3 EREG F3 FFAR2 FPR1 FZD5 GABBR1 GCH1 GNA15 GNAI3 GP1BA GPC3 GPR132 GPR183 HAS2 HBEGF HIF1A HPN HRH1 ICAM1 ICAM4 ICOSLG IFITM1 IFNAR1 IFNGR2 IL10 IL10RA IL12B IL15 IL15RA IL18 IL18R1 IL18RAP IL1A IL1B IL1R1 IL2RB IL4R IL6 IL7R INHBA IRAK2 IRF1 IRF7 ITGA5 ITGB3 ITGB8 KCNA3 KCNJ2 KCNMB2 KIF1B KLF6 LAMP3 LCK LCP2 LDLR LIF LPAR1 LTA LY6E LYN MARCO MEFV MEP1A MET MMP14 MSR1 MXD1 MYC NAMPT NDP NFKB1 NFKBIA NLRP3 NMI NMUR1 NOD2 NPFFR2 OLR1 OPRK1 OSM OSMR P2RX4 P2RX7 P2RY2 PCDH7 PDE4B PDPN PIK3R5 PLAUR PROK2 PSEN1 PTAFR PTGER2 PTGER4 PTGIR PTPRE PVR RAF1 RASGRP1 RELA RGS1 RGS16 RHOG RIPK2 RNF144B ROS1 RTP4 SCARF1 SCN1B SELE SELENOS SELL SEMA4D SERPINE1 SGMS2 SLAMF1 SLC11A2 SLC1A2 SLC28A2 SLC31A1 SLC31A2 SLC4A4 SLC7A1 SLC7A2 SPHK1 SRI STAB1 TACR1 TACR3 TAPBP TIMP1 TLR1 TLR2 TLR3 TNFAIP6 TNFRSF1B TNFRSF9 TNFSF10 TNFSF15 TNFSF9 TPBG VIP
